Source: Rummagene, which extracts columns of genes from supplementary tables. Genes are given as human symbols even where the study used another organism, and not in the table's order.

Genes (45): TRAF2 NUPR1 HCAR2 ELF5 UXT SNAI1 MYBL2 CCN5 NELFCD LIN9 AR ESR1 BMP4 NPC2 NONO CBX5 SHC1 RARA STUB1 AREG NELFA TGM2 SMARCB1 MITF TAL1 CDKN1A IGFBP2 ATF6 E2F3 CST5 CTNNB1 S100A6 NELFE FOXO1 TP53 MED1 LASP1 ERBB2 E2F6 RABL6 FOXA1 CTLA4 HELLS RNF31 FOXM1
Column: Table_3.XLS-Sheet0-Supplementary_file_3_Predicted_upstream_regulators_of_differentially_expressed_genes_in_breast_cancer
Caption: suppression of NURP1 (Z score = −6.1), TP53 (Z score = −3.4) was prominent (**Supplementary File 3**)  Click here for additional data file

Genes (6): FOXA1 MYOC MUC1 HBB HBA1 HBA2
Column: fonc-09-00910.nxml--Gene_symbol
Caption: analyzed using 2-ΔΔCT method. Sequences of primers used in current study are listed in **Table 2**  qRT-PCR SYBR Green primer sequences used in this studyMUC1FOXA1HBA2MYOCHBBHBA1β-ACTIN

Genes (1481): AP1G2 RIMS4 PPP4R4 EEF1A2 NEK10 FGF2 RALGPS2 TM7SF2 APBB1IP FMOD NETO2 KAT2B ADGRD1 CTPS1 SRARP C6orf132 ZNF730 RUNX1 MXRA7 TNFRSF12A CPNE7 ARHGAP36 KIF2C LRRC1 GLT1D1 ST14 EPPK1 CYP4F11 CCN4 LYPD6B MARCO BMP8A KCNF1 PABPC1L GPT2 MT1X DNAH14 AFAP1L1 TTC6 VAV2 FOXN3 GRIK4 EFHD1 BNIPL DDR2 ZNF695 PF4 COL7A1 PRG4 PCDH10 IGFBP2 SLC2A4 AMZ1 UGP2 SPDYC KCNAB1 CFAP44 BICDL1 KCNH1 ARHGAP8 SYT13 MTURN SDK1 ANKRD30B SBK1 TRIM45 CNNM4 P2RY14 C4B H3C15 SERHL2 GDPD5 C11orf52 DNALI1 MSI2 BIRC5 ACACB FBXL16 FXYD3 FANCA FBXO16 BTD AFF2 LRRC46 AFF3 PAFAH1B3 ILDR1 NANS CERS6 CSPG4 TTC36 BARX2 RBPMS2 CHGA SYT9 RAB3B FSTL4 MST1R SGCB PLXNA4 GYS2 GREB1 ANKRD30A TINAGL1 CAPN8 CNKSR1 PLXNA3 ARSG HSPA12A LRP2 ESPN RASGRP1 S100A1 TF AK8 NEURL1 TRAF5 DIPK1A CELSR2 LSR DYNC2I2 FAM184B NME2 GGT1 PPBP CCL11 MYO6 FOXI1 KIAA0408 ZG16B XPNPEP2 ZNF93 CYP24A1 UPK3A MATN3 TFCP2L1 ADCY1 FAAH2 SAMD4A FERMT2 GATA3 ABCA12 HPX SCNN1A DOK7 MYOM1 PIP4K2C STAT5A SPTBN5 ZNF793 SCARA5 RDH5 ECHS1 TNC CCNB1 CA3 PLA2G2A C5orf46 POSTN SLC22A5 EPDR1 CNKSR2 PDZK1 CD302 CMYA5 KDF1 PADI3 SAMD12 RASEF CANT1 CORO2B DIO2 RASSF7 TOM1L1 SCGB2A2 CA2 CEMIP PYGL BHMT2 TPRN PHYH RAB19 UCKL1 HSPB7 ARHGAP11B OBP2B KIF4A CLDN3 ABAT ITGB6 TK1 PPP2R1B ATAD2 VEGFB NBPF6 STMND1 KIAA1549 CDC6 KRT23 PRAME ZDHHC13 GOLT1A FAM227A TMEM26 POTEJ PCSK6 PATJ ANXA1 IGF2BP2 MYT1 CLMP NELL2 CDCP1 WNK4 PDXK MME PPP1R37 NPR1 WNT4 RBP4 EML1 ARHGAP20 MUC1 AKR1C1 ZNF607 ANXA9 ECHDC3 SH3GLB2 EVL SLC25A22 ASPM CFAP43 NAT1 FSIP1 ECM2 PCLAF SQLE MT1A CD34 SERPINA1 POLQ CNTFR CACNA1D ITGB1BP1 H2BC14 ZNF587B SULT2B1 H3C7 CST2 HACD3 BMPR1B ELMO3 YWHAG LILRB5 RUNX2 CADPS2 SLITRK6 IGFBP6 QPCTL CXCL10 SELENBP1 SLC7A11 DGAT1 IGSF9 XAGE3 ALAD POTEF DNAH11 ALDH1L1 REPS2 TJP3 TACSTD2 CENPU PLEKHG4B BHLHE40 GCOM1 HJURP COBL FLVCR1 MLPH LYVE1 DNAI1 ALDOC RNF150 ANO3 NPR3 GPRC5A ADRA1A ORM2 PRRG4 GOLM1 CXCL8 H2BC17 KIF26B HSD17B13 CELF2 LIPE ADCYAP1R1 TUBB1 EHBP1 S100A7 GRIA2 AGR2 CELF3 EEIG1 SLC4A4 H3C14 CRHBP ZNF692 THSD4 CDKN3 ZNF703 DHRS9 COL11A1 CDT1 SPICE1 SLC1A2 RAMP1 CDH13 KANK2 CALB2 NLGN4X STRIP2 DMGDH SAA1 GRK3 KRT8 FOXO1 THSD7B ST6GALNAC2 PDE3A SPINT1 ABHD17C UCHL1 KCNC2 ZNF165 PKMYT1 FKBP4 PRSS22 SLC38A1 CAV2 HOXC10 CDC25C DIO1 SLC16A6 DEPDC1B SLC12A2 DLG5 PKNOX2 CCDC107 F10 VDR RAD54L CAVIN1 MYL4 ACKR4 APOBEC3B CES1 DHCR24 NPR2 DRC11 SOX9 GNAL SYNE3 SMPD3 LTBP4 FAM110A MSX2 CD99L2 PRC1 PGGHG OLR1 CEP85 WDR72 ROGDI CXCR2 CRB3 ZNF90 SORBS1 DNASE1L2 DENND2A CACNA2D1 AIF1L KANK4 ADAMDEC1 MAP7D1 ZNG1F TLCD4 PPP1R1B PKP3 KIFC2 DMRT2 CCNA2 STC2 ITGA2 HBA2 GABRP HADH KLF2 C5AR1 ADGRE3 CYP4F22 RHPN2 TNNT1 CELSR1 SLC12A8 MDFIC ADM FOLR1 GALNT5 PLEKHF2 SACK1B CDC45 AURKA CASP14 SFN GOT2 CFAP90 IRX5 SHMT1 HSPB2 FBLN2 SOBP PRXL2A LY6E FCER2 NDRG2 OBSCN VTI1B FAXDC2 ENPP5 TRIP13 RAB11FIP1 ACAA2 BMPER PLPP4 ELOVL2 MROH1 KCNJ3 CAPN13 LPL OCIAD2 ACO1 TTK ARHGAP32 ZFPM2 PTPN21 ZNF439 SPAG5 RNF157 NUCB2 SERINC2 RBM11 GHR PGLYRP2 TNS1 PGM1 GNAI1 CDKN2C PLK1 CACNA2D2 GID4 BOK TRIM37 CCNB2 POTEI ESRP1 IRX3 COL4A5 SEZ6L2 SLC25A1 PLA2G4A KIF23 VIT TOX3 MICAL2 STK26 CEP15 PADI2 PYGM TBX15 CCDC40 ZNF681 CKS2 GNG2 SULF1 PTK6 PHGDH MDK TMEM184A EDARADD STXBP2 RAB17 CLDN7 ZNF217 BANK1 C2CD2 SLC37A1 HSD17B7 SDC4 LMX1B PLEKHA6 EGR1 SPX ARHGEF6 CENPE TMT1A CD9 CAV1 DHRS2 CIT NCF2 MRAS CXCL9 WASF3 CYB561 PITX1 MYBL2 SPDEF H1-0 SNCA QDPR CLEC3B MZB1 HSDL2 H3C12 SUSD3 S100A12 MAP7D3 BCAS1 GLYAT MIF ATP6V1B1 PBK COMP CACNG1 LMTK3 SYCP1 DNMT3B BRSK1 ACTR3C RBBP8NL CXCL17 PDE3B CYP2A6 MSRB3 DNAH5 MAPK15 GALNT15 CPM ARHGEF40 CABYR FANCD2 CCL8 GLRA3 GRB7 EYA4 B4GALNT2 IGF1R C8orf34 CIP2A IQGAP3 ITIH2 CETP EGF DLGAP5 IGF1 PRR15L THBS4 EGFL6 HEMGN MREG VIM LLGL2 SYT12 LIN7A KRT80 ADCY2 ZYG11A MMP27 ECHDC1 NHSL3 CST9 LMNB1 ATP8B1 SCGB1D2 NCAM2 RAB15 SLC7A8 VEGFD TBC1D9 ACVR1C EZH2 GPC3 TSKU LRRC15 H2AC25 TTLL9 COX7A1 BMP2 LMO7 COPZ2 CGA PLAAT4 SIPA1L3 SYTL5 CILP EPYC POTEE ARFGEF3 TROAP RARRES2 FBLN1 GSTO2 KIF22 SHCBP1 PPP1R1A PRKG2 GBE1 PHKA1 ANO9 SCGB3A1 MAGED2 SLC2A10 OVOL2 MGLL SKAP1 KRT16 LRRC59 HBD SYTL1 TFAP2A SHROOM2 KIF11 POU2F3 KLRC2 MYBL1 JUP IQCJ CLEC3A KRT19 GALNT6 IL17RB TMPRSS6 MKX SLC14A2 HMMR WNK2 CST5 PTK7 DEFB132 LAMP5 HSPB6 FANK1 SLC25A29 PPARG SDR16C5 LRRC8E FAM180B ORC1 MMP11 PLEKHD1 TMC3 OCLN PHLDB3 NFIX ERBB2 SPANXD S100A14 KSR2 AOX1 PLAAT2 ELF3 UGT2B11 OLFML1 KATNIP SLC4A1 DEGS2 ANGPTL8 VKORC1L1 PALM HYDIN SPAG1 HBB PID1 GFRA2 AKR1C2 MAL2 GALNT3 COX6C CRACR2A ZNF273 PTPRT AP1M2 ZNF385B ZNF512B MMP1 TRHDE CRISP3 CITED1 RDH13 MMP28 TMEM63C H1-3 PCDH18 GDF15 EMP1 LOC102724971 ABCC11 MCAM TMEM87B F3 DNAAF1 LYPD3 HP UNC5B ANGPTL1 SLC16A7 EPCAM TBC1D30 KIF12 H3C11 KLHL31 HID1 RRM2 RAB25 SOX17 H2AC14 AKR1C3 CAPN9 PSD4 PRRG2 SLC29A4 SOCS3 SDC1 OGN H2AC13 TNIK SFI1 DDR1 CASZ1 FHL1 ABHD11 GRTP1 BUB1 C9orf152 FCRL5 G0S2 KRTCAP3 CHRDL1 PYCR1 S100B RET CHEK1 TMC4 CLDN4 PPL APCDD1 SPTBN2 SACK1F MTARC1 TPD52 SYNPO KIFC1 PXDC1 H2BC18 PAK4 BPIFB1 TESMIN ANGPTL2 PRSS8 TMED3 SEC14L2 SH2D3A ABCA9 ZNF92 SLC14A1 H2BC15 WEE1 HBG1 C8orf44-SGK3 FCGR1A NUP210 PTGIS MARK2 SPINT2 KCNK6 H2BC5 MUC16 SCUBE2 FYB2 STX11 ABCC6 TNFSF15 SACK1H PDZRN4 GRHL2 E2F5 ASPA CHDH GALNT12 TTC9 VTCN1 TRIB3 DTX1 RLN2 COXFA4L3 SLC24A2 HGD GP2 GLYATL2 ITSN1 MKI67 MSMB SSX2IP TTC39A H2AC7 IGLL5 MACC1 S100A4 PRKAR2B S100P HABP4 RAB26 ESR1 KIF5C SCN4B WDR62 EPB42 S100A9 CENPF ZNF552 LEP UBE2C CA1 TBX5 CD300LG EPN3 MAP3K9 APOB TRPS1 ABI3BP TEX9 STRADB KIF20A IQCH RGS2 TRIM36 GPLD1 ANTXR2 TMPRSS13 CXADR STRBP KCNIP2 PFKFB1 ALCAM ENO2 PPM1J PLA2G10 CDCA8 ZNF219 AGRN PRR11 ABCC12 CKAP2L SACK1D MAPK13 FOS OLFM2 SLC4A8 PTTG1 PLAC9 GYPC PDZD2 EGLN3 GSN JPT1 PLEKHS1 ZNF750 GRP SPANXA2 C4A CYP2J2 BIN1 AKAP7 ALDH2 SLC44A4 NEK7 CACNG4 FMN1 KPNA2 PLPP1 LRP1 PTPRS STXBP5L RNASE4 CHAD PDGFRL MMP13 CAMSAP3 C1orf210 RTKN PKDCC TMEM25 EPS8L2 PTGER3 TMEM45B CFAP144 FOXA1 B4GALNT4 CCDC57 N4BP3 S100A8 FADS3 TK2 ANKS1B ZNF682 DOC2A CSMD3 RASA3 SORD TTC23L RASAL1 MAP3K20 GLDN LGALS12 C3orf52 DUSP1 ST8SIA6 STARD10 KCNK15 ATG16L1 ABCA4 GPAM ERBB3 AGR3 ADAMTSL4 KLB WWC1 DSEL NECTIN4 DGAT2 CREB3L4 CEACAM5 SAA2 TMBIM1 MAMDC2 HEPACAM TSPAN1 CYP4F8 RCC2 PI15 PDE11A ACADS H2BC26 PSME2 SIK2 ECT2 MYBPC1 HBG2 MARCKSL1 SLC7A5 GPR143 LIPH H2AC15 GRPR CDS1 GYG2 DCDC1 ERN1 ME1 SEMA4B SH3BP4 SGCG PLS1 CCN5 DMTN GIPR NEBL DLG3 MARCHF2 CGN EIF4E3 ACADL CEACAM8 RGCC NME1 F2RL2 NMT2 SHANK2 TFAP2C FIGN TRDN TNFRSF19 MS4A6E ANO1 STIL HOXC13 TANC2 CFL2 BUB1B CYP26A1 HOOK1 ARHGAP24 SLC39A4 UHRF1 MICALL2 KANK1 IRX6 PROM1 KLF11 GALNT7 CDC20 PTH1R ZWINT RHOXF1 RIMS2 MYZAP CDH20 ATP2A3 DSP PC SOX4 CPQ SYT7 ARMC9 BICDL2 NKD2 RPS6KA6 KLRC3 TFF1 PPP1R15A FANCI RHOQ SLC2A1 KDM4B TSEN54 CTSF SPTBN1 SERPINA5 MFAP5 LARP6 GDAP1 HIBADH ATP2C2 KLC3 NMRAL1 GRIK3 RORC PLPP2 EVPL CLCN4 MYOC GFRA1 FOSB STAP2 TNFSF12-TNFSF13 NBPF4 CTNND2 SEMA3G IRF6 CBLC CELSR3 SCGB2A1 MELK FAM234B NKAIN1 PNMT C19orf33 H2BC9 SLC7A2 SEPTIN3 COL9A2 CPA6 H2AC16 MAPK8IP2 ERBB4 HBA1 FAM3B ALAS2 EGFR WFDC2 SLC1A4 CXCR1 MEDAG MCM2 TOP6BL MAP7 VAMP8 PDGFRA JPH1 C1QTNF7 SGK3 RNF43 SEMA3A CIDEC NMNAT2 IQANK1 FCAR CXCL2 NAALAD2 GTSE1 SLC39A6 CBLN4 CCBE1 PCYOX1 MANEAL MRPS30 FPR2 PNPLA2 EZR CCDC88C PTGFR PLA2G4F GLDC TLCD2 LARGE2 PRR5-ARHGAP8 SOD3 PLIN4 FGFR4 XG EMX2 SYT8 SYNE4 ANK2 CDO1 CTIF MEGF10 TENM3 NLRP3 CCDC69 RECQL4 SCN4A USP43 AIFM2 GRHL1 BRIP1 CFD TAT SUSD4 RCC1 CKMT1B CDH1 SIGIRR CALML5 INPP5J HBM CARD14 NPNT CATSPERB TGFB3 CBS AQP3 ELL3 S100G ANLN ADAMTS5 DCN ZNF107 ZFP36 TDRD5 COL10A1 TSPAN3 ARHGAP39 SYT17 TYRO3 ETFDH SERPINA6 KCNK1 CCNP DNAJC22 RFTN1 CEACAM6 FHDC1 EPHA1 FAM13A RHOV KNL1 SYTL2 C14orf180 ACOT2 GINS4 PGR FRMD4A MASP1 CP NDUFAF6 TMEM132A DDX31 PROM2 F8 LAD1 PI16 PTGS2 NEK2 TLN2 CRABP2 CCDC24 SOX6 IGSF3 NWD2 CDH3 GPD1 WHRN SMPDL3B CCDC74B SLC7A10 DTL AMIGO2 SHROOM3 RAB3IP TCEAL3 GAS1 ABHD5 GINS2 ALDH1A2 UBE2S OVOL1 SERPINA3 FARP1 TFF3 CNTNAP2 RECK CACNA1F RBBP8 ZNF222 AGPAT2 BAMBI BTBD6 CCL3 ATP6V0A4 MB FZD4 H2AC12 H2AC11 UBE2T ITIH6 TRAF4 SLC39A11 LRBA CA12 TRPA1 ADGRV1 WDR90 IGSF1 STRA6 NUF2 DPT RHPN1 HCAR2 CST1 MYO5B SIDT1 RAMP2 TSPOAP1 MARVELD2 ATAD3C RASGRF2 SUCLA2 MUCL1 SMC4 VLDLR SACK1E SYT1 ABCD2 H3C8 KNTC1 SGK2 PDE2A PEG10 MMD HMGB3 FHAD1 EMILIN2 BATF AARD B4GALNT3 H3C4 COBLL1 RAB27B TOP2A TMEM37 UMOD ASPNAT LIG1 TENM1 ABCB9 MFAP4 ERMP1 PRLR H2AC17 NECTIN2 ESRP2 ARHGEF38 C3 KCNJ8 CDH2 ADGRA2 XBP1 MYO5C RTKN2 NNAT ALDH3B2 BSPRY RHOBTB3 FGD6 TMC5 EPS8L1 EXO1 NVL CORO2A PAQR5 CD248 ITIH5 RGS4 CAMK1 MAGI3 C19orf12 CEP55 CPB1 SERPINA11 VAV3 ZNF860 PLAU AHSP ELAPOR1 GALE INPP4B GYPA ESPL1 FPR1 ADH1C ABCC9 AMBP SMIM22 FOXP2 E2F8 FOXM1 LYPD6 AP1S3 MARVELD3 SNX3 ANGPT1 CPNE2 ADAMTS19 LRATD2 CADM3 ATP2B4 SRCIN1 SCNN1G ZNF233 ARNT2 VWA2 SIM1 ANKRD22 CORIN DHDDS HOMER2 PARD6B ZNF675 KCNC3 SYCP2 TFAP2B NUSAP1 MYB ZNF587 KRT7 TC2N ACSL1 PLAAT3 TRPM4 HPN CDCA2 DHRS3 CD209 AKAP12 CDK1 FRMPD2 PKIB SPATA17 KLF4 SCD SLC4A7 DPP4 CCDC74A ACOT1 DNAJC12 SSC5D NMB BIK EHF HMGN1 PRKCZ BAIAP2 ASTN2 H3C2 TPX2 H2BC13 SLC4A11 PLPP3 SCN8A NOVA1 AKR7A3 ATP1B1 TSPAN13 H3C10 TNXB PLAT FFAR3 FAM174B ETNK2 RAB11FIP4 EBF3 CKMT2 ARRDC1 MYEF2 ZNF334 PPP1R14A PCDHA3 ANGPTL5 HELLS RETSAT NHERF1 INHBA MCM4 H2AX CDC14B TDO2 ACSM5 LEF1 SPTSSB BCAS4 CAT ANK3 FBN2 ATP13A4 GPIHBP1 CDC42BPG CDC7 ACSS2 LVRN CAPN12 FAM149A PECR PALM2AKAP2 PODN ZNF486 FCGR3B AKR7L POF1B TOB1 SLC52A3 CKMT1A ZNF814 AZGP1 LMO3 H1-5 KPNA7 TUFT1 NLRP2 SFXN5 SRPX HMGA1 CHMP4C SOX12 PCDH9 DCAF13 MISP KRT18 RAP1GAP TTC8 SLC9A7 PLIN1 DCDC2 SDC2 EPB41L4B UST ANK1 MNMIP1 ZNF726
Column: Table_1.XLSX-Sheet1-Supplementary_file_1_list_of_differentially_expressed_gene_in_six_BC_vs_adjacent_normal_tissue_based_on_RNASEQ_data
Caption: and ≤ 0.05 FDR p-value cut off, 1108 upregulated and 518-downregulated transcripts were identified (**Supplementary File 1**)  Click here for additional data file

Genes (1465): TTC23L MRPS30 VTI1B UCKL1 LRRC1 WDR62 PABPC1L TRIM36 CST2 LIPH ARHGEF38 ECHDC3 ZNF860 SHROOM2 SCN4A AMIGO2 NMB PPARG ITIH6 TGFB3 ANGPT1 ACACB DEFB132 NUCB2 MYOC PPP1R1A CFL2 CYP4F8 AIF1L PADI2 H2BC13 TDRD5 SERPINA5 CBLN4 ADCY1 SLC4A7 CXCR2 TFAP2A SCUBE2 ESPL1 NME1 OLR1 MNMIP1 CAPN13 NECTIN4 FCGR3B BHMT2 OBSCN BUB1 SDR16C5 WWC1 ELF3 RARRES2 MUCL1 MCM4 RAD54L PLA2G2A CCN4 PCDHA3 EPHA1 SFN S100A7 PLPP2 LRATD2 SEMA3A MYT1 NCF2 PTPRS TMEM25 COL4A5 KCNAB1 RLN2 TFAP2C IRX3 CAMSAP3 CXCL8 TANC2 FBN2 ARHGAP8 EML1 EPN3 CIDEC GYG2 CETP SPATA17 HSD17B13 TEX9 ELMO3 PYCR1 FBXO16 DEGS2 CARD14 GPLD1 C2CD2 CAT ADM PTGFR ACTR3C STC2 F3 ADH1C TOB1 SLC1A2 CCDC88C ZNF90 CRACR2A PTTG1 SYT8 AZGP1 FXYD3 GRB7 PCYOX1 CACNG4 DTX1 SUSD3 MYZAP ECT2 PDE11A NDRG2 ZNF730 UBE2T KCNK6 GRPR CCDC107 PRRG4 PKNOX2 RGS4 SIGIRR SOX4 TOP6BL ECM2 SLC7A10 HELLS KCNC2 ITIH5 TRIP13 ANGPTL5 JPT1 ETFDH CFD APOB PTGS2 SDK1 AP1S3 PKDCC FANCA CYP2A6 HMGB3 FAM174B BCAS1 CALML5 RBBP8 PTPN21 OGN WHRN TSPAN1 PLEKHF2 GOLT1A GTSE1 AKR7L LEP SYNE4 TNIK KCNK1 TOM1L1 SYNE3 VAV3 TMC3 RBPMS2 SIM1 QPCTL IQGAP3 PTGIS IRX6 FPR1 KNL1 ARSG SELENBP1 FAM110A CFAP99 C5AR1 NVL ANGPTL2 RIMS2 JPH1 SCD HMMR SLITRK6 ZNF607 SERHL2 THSD4 OLFM2 PPBP MST1R SLC38A1 AP1M2 AGR2 CRISP3 AGRN AP1G2 TPX2 SBK1 ZNF682 QDPR TJP3 GRIK3 STAT5A DDX31 CERS6 CCDC69 ANGPTL8 TROAP CPQ PLS1 ARHGAP24 RAB15 RASEF DHCR24 KCNJ3 TNFSF12-TNFSF13 CELF3 MSX2 HBG1 GLYAT NFIX BOK HSPB7 TFF3 CTPS1 PPP1R1B LILRB5 MMP13 SHCBP1 GALNT6 RFTN1 IRX5 LRRC59 RDH5 KCNF1 PROM2 MISP MYL4 PTH1R GPR143 SULT2B1 AKR1C1 UST GSN NLRP2 FPR2 HOXC13 ITGA2 MACC1 STK26 GATA3 EIF4E3 SHMT1 RASGRP1 PLXNA4 TNC PLEKHS1 CDC42BPG EMX2 SPTBN1 DSP EPS8L1 RTKN2 PPP4R4 STIL DPT CLEC3B KLC3 SQLE DHDDS HBM H2BC15 ANK1 SERPINA3 MEDAG SACK1H PTPRT CNKSR2 MDFIC KCNH1 MMP11 CD300LG EGFL6 DNAJC22 H3C14 MYOM1 PSME2 RAB17 MICAL2 GNG2 WNK4 F8 CBS CACNA2D1 TMPRSS6 KRT16 TSPOAP1 PAFAH1B3 ABI3BP FERMT2 FAM149A CXCL17 KANK4 ATP6V1B1 ENPP5 VIM IGSF9 GGT1 EGF DCAF13 SCN8A WFDC2 C14orf180 FOLR1 MAP7D1 DNAI1 SMC4 CHGA WDR72 GYPA DNALI1 TINAGL1 KPNA7 GINS2 DNMT3B TUBB3 GFRA2 CRHBP STXBP2 BANK1 CA1 SMPD3 RCC2 NME1-NME2 XAGE3 KRT8 BATF UMOD GPT2 H2BC26 COBL SLC39A11 SPDYC TC2N CGN NMNAT2 RAB11FIP1 PKP3 LY6E ZFPM2 AFAP1L1 CAPN9 MS4A6E GP2 LLGL2 SOX9 COX7A1 OVOL2 CKMT1B SYCP2 TSKU BCAS4 DGAT2 APOBEC3B AURKA COBLL1 GLRA3 ADGRE3 CPB1 PLAT DNAH5 ZNF692 IGSF3 ELOVL2 CHEK1 KCNC3 TFF1 ABHD11 CANT1 CSPG4 CCNB1 BICDL2 KIF5C PCDH9 NKD2 ABCA4 SSC5D TRIM45 ACOT1 PPL CEMIP CAPN8 PTK6 HBA1 ARHGAP20 CCDC74B KIF12 LRBA JUP RPS6KA6 WEE1 PFKFB1 ANO9 ADGRD1 FGF2 C3 PLAAT3 GOT2 ARHGEF6 FRMPD2 SUCLA2 OCLN CDCA8 RECQL4 H1-5 HGD FKBP4 REPS2 CIP2A LRP1 DIO2 ANO3 GSTO2 NEK7 SPINT2 CCDC74A MAGI3 MZB1 PAK4 DLG5 DHRS9 SPANXA2 GLDC S100A9 TOP2A TBC1D30 KCNJ8 ASTN2 AGR3 PHYH NWD2 SOX17 EEF1A2 GNAL FAM13A GID4 ACKR4 FAXDC2 PYGL SERINC2 ANKRD30B APCDD1 PLEKHD1 SLC12A2 SGK3 PADI3 SCNN1G ANK2 CNTFR CACNA1F ZNF92 INPP5J ERBB3 ASPA ZNF814 KPNA2 MTURN LIPE DHRS2 TNS1 CYP4F22 VEGFB CEP55 GDF15 TTC36 CCN5 ORC1 ITGB6 ROGDI PLEKHG4B IGFBP2 RGS2 DTL CORO2B C11orf52 DUSP1 HABP4 HBB S100G HBD S100A4 SCGB2A1 NUSAP1 C4A TUFT1 IRF6 TTC6 CST9 CDCP1 HMGA1 DMGDH CCBE1 FLVCR1 NANS LYPD3 CASZ1 ACADL RGCC LRRC8E ABCC9 H2AC13 CKMT1A BIRC5 CACNG1 SYTL1 ERBB2 HID1 ADAMTS19 NDUFAF6 SCGB2A2 ASPM KATNIP HPN RNF150 CFAP44 ESRP2 GPC3 CLDN4 DCDC1 MAPK13 SYT7 SH3GLB2 NECTIN2 KDM4B PLAAT2 TRPS1 TMEM132A CNKSR1 STX11 SLC7A5 AGPAT2 N4BP3 CENPE TMEM184A IGFBP6 FOXI1 TMBIM1 SLC14A1 LYPD6B CNNM4 CORIN ZNF587 ATP8B1 PDZRN4 NKAIN1 PKIB COL10A1 LSR CADM3 ARNT2 GYS2 TNFRSF12A SPTSSB VWA2 MAPK8IP2 ETNK2 PF4 PLIN4 ZNF385B FBLN1 SH3BP4 CELSR1 MB SLC25A1 FHL1 ANGPTL1 MFAP5 NAT1 KLB GALE POTEF CYP24A1 RET KIF23 MXRA7 CTNND2 FANK1 CXADR MARVELD3 MARCO BNIPL ADAMTS5 GLYATL2 ABHD5 MYO5C TPD52 ADCYAP1R1 ARHGAP32 ANTXR2 DENND2A RUNX2 FAM47E-STBD1 NAALAD2 ZNF695 EDARADD CRB3 EHBP1 ENO2 NPR2 ACVR1C TLCD4 CKS2 BMP8A FAM180B PDE2A CDH13 MYBPC1 TPRN GALNT7 CHAD LAMP5 LRP2 PPP1R15A ST6GALNAC2 KRT7 CDC14B PEG10 LIN7A SCNN1A SSX2IP PITX1 FOXP2 FFAR3 PODN SFXN5 FBLN2 BIK EPDR1 HSPB6 SPINT1 WASF3 ARRDC1 CYP26A1 CATSPERB GALNT3 TAT CA12 RHOV BMP2 FMN1 NHSL3 RUNX1 STARD10 PXDC1 POU2F3 C19orf33 TTLL9 CDO1 E2F8 TBX15 CENPF TENM3 DSEL HJURP POSTN ST8SIA6 DGAT1 MANEAL DOK7 BSPRY SPTBN5 ZDHHC13 AMZ1 CHRDL1 MATN3 DLG3 STRA6 LVRN EGFR PPP2R1B COXFA4L3 NHERF1 ABHD17C PRLR PLA2G4F XPNPEP2 LMO3 SRARP KLRC2 C8orf34 DNASE1L2 CCL11 PDXK ADGRV1 DCDC2 AKAP7 KLHL31 MARVELD2 ALDH2 CKMT2 SLC4A8 HADH NBPF6 STRBP MYBL1 NPR3 CLMP FSIP1 AHSP IQCH TNFSF15 HEMGN MARCHF2 KIF26B CPNE2 SLC1A4 RBM11 PLAAT4 MRAS FOS SLC25A22 RASGRF2 EBF3 SCARA5 CPM C4B CCNB2 CCL8 ZNF273 CMYA5 FMOD FARP1 LAD1 CXCR1 MYEF2 CAV1 ARHGAP36 LRRC46 MDK MFAP4 SORD PLA2G10 FHDC1 KLF4 SAMD4A BRIP1 FYB2 SACK1F ALDOC CPA6 ADAMTSL4 KLF11 SOBP TRDN CLN3 CPNE7 CCNP PRG4 ADRA1A CDH1 TLCD2 CES1 CYP2J2 RAB25 CDC45 TNFRSF19 POLQ GRTP1 VTCN1 TRAF4 HSPA12A B4GALNT3 EMP1 YWHAG CSMD3 SEC14L2 ZNF512B PSD4 SLC14A2 TMT1A TRPA1 DDR1 TFCP2L1 SMPDL3B P2RY14 ZNF93 MYBL2 RDH13 PLAU GHR SGK2 RAB27B SMIM22 MASP1 PGR PRAME SIPA1L3 KRT80 SLC24A2 KANK1 CEACAM8 SLC4A11 MSI2 PLPP3 ZNF681 BPIFB1 EPCAM SLC52A3 ZWINT BICDL1 ARFGEF3 FHAD1 OVOL1 GYPC GOLM1 PLPP1 APBB1IP SLC7A2 GDPD5 BUB1B PDGFRA POF1B ZNF334 KLRC3 UNC5B SYT17 CALB2 CD9 CORO2A CTSF ILDR1 CFAP43 H1-3 PECR RASA3 VAMP8 C1QTNF7 CENPU NLGN4X CXCL2 CDKN3 ALDH3B2 CACNA1D MIF TTC8 AARD E2F5 ESRP1 PLA2G4A DDR2 BIN1 NPNT ZNF587B HIBADH ATP2B4 RAB3IP VLDLR ATAD3C PLIN1 AIFM2 ABCD2 SYT1 INHBA TMEM26 UBE2S EVL TYRO3 ORM2 ANK3 SNX3 RAMP2 RAP1GAP THSD7B CGA ECHDC1 LMTK3 SOCS3 RBP4 HBG2 B4GALNT2 KCNK15 VKORC1L1 PCDH18 FANCD2 CFAP90 TNXB SLC2A4 EHF ZNF439 COX6C SEMA4B STAP2 SPANXD CAPN12 NCAM2 ITGB3 H2AC25 SEMA3G EVPL ZNF793 RHPN2 PRR15L ACSS2 DNAH14 FOXO1 CIT ABAT BARX2 SEPTIN3 DNAAF1 SHROOM3 PALM SFI1 MAP3K9 HYDIN SLC7A8 IGF2BP2 PRSS8 SLC2A1 COL9A2 AFF3 KANK2 RASSF7 FRMD4A ELAPOR1 CD302 CCNA2 POTEI SPAG1 RAB19 UGP2 H3C15 MMP27 GAS1 SNCA ZNG1F SRPX ZNF217 STXBP5L DCN MGLL MYO5B DNAJC12 DNAH11 SLC9A7 SERPINA11 SEZ6L2 PYGM IGSF1 SHANK2 KRT19 SORBS1 TMEM63C GRHL2 GNAI1 EGR1 KNTC1 ZNF726 GABRP RIMS4 SLC44A4 NNAT LEF1 G0S2 ACSM5 FGFR4 FZD4 TSPAN13 SLC39A6 ATP2A3 CDC6 MAP7 PLPP4 DIPK1A DIO1 CDKN2C BMPER GPRC5A CASP14 EPS8L2 ANKS1B RHOQ GPD1 FANCI CDH3 PCLAF GBE1 TCEAL3 FAAH2 CEACAM5 SDC4 PRSS22 KCNIP2 TBC1D9 COPZ2 CEP15 RBBP8NL SLC7A11 ZG16B STRADB TSPAN3 SYNPO CA2 CCDC57 MAP3K20 H2AC7 ARHGAP39 EPB41L4B CEACAM6 EPYC MAL2 S100A1 BAIAP2 RNF43 CDK1 PRRG2 SLC39A4 CDC20 XBP1 MT1X KSR2 C6orf132 STMND1 ATP6V0A4 KIF20A COL7A1 PI15 VEGFD DHRS3 PDE3B HOMER2 PNPLA2 RETSAT CRABP2 ACO1 EEIG1 GALNT12 CFAP144 FOXA1 IQANK1 SUSD4 PHKA1 FSTL4 ELL3 FOXN3 ANKRD18A STRIP2 ATAD2 GDAP1 SOX12 TRIB3 FOSB TRHDE CAV2 TMEM37 NMT2 CCDC24 H3C4 TRAF5 GINS4 COL11A1 FCER2 SERPINA6 RAB3B SACK1D CADPS2 MROH1 FBXL16 VDR RNF157 MMD SAMD12 ERMP1 ITSN1 C3orf52 AKAP12 IL17RB FIGN FAM234B RECK PRR5-ARHGAP8 SH2D3A TTK BMPR1B GPAM EGLN3 TSEN54 CNTNAP2 KRT18 GALNT15 ZNF233 H2AC11 MLPH PHLDB3 ERN1 ERBB4 ZNF486 ADGRA2 OCIAD2 ATP2C2 CD209 H2BC5 C9orf152 HSD17B7 ZNF552 RAMP1 TMC4 SGCG HSDL2 TESMIN PROM1 TMEM87B FCGR1A MELK PRC1 UBE2C MAP7D3 PDGFRL C1orf210 GCOM1 GRHL1 KAT2B ADAMDEC1 CEP85 SLC16A7 PID1 PC IQCJ HBA2 CDT1 COMP IGF1R KIFC1 CAVIN1 MKI67 SPTBN2 NMRAL1 SYT13 CXCL9 MSRB3 PKMYT1 TM7SF2 RHOXF1 TRIM37 AOX1 RALGPS2 MREG SPDEF WDR90 SPX BTBD6 PAQR5 H2BC18 EMILIN2 S100P SPAG5 AQP3 MCM2 PALM2AKAP2 SGCB GLT1D1 HOOK1 KIF11 SIK2 TDO2 DPP4 LRRC15 RCC1 NPR1 SDC2 SOD3 SLC16A6 MTARC1 CD34 PLK1 SDC1 GRIK4 ANXA9 ECHS1 EYA4 ST14 ABCB9 HP PRR11 SYTL2 ANLN CITED1 CTIF SCGB1D2 NETO2 CD248 ESR1 SERPINA1 FAM184B CLDN3 PHGDH KRTCAP3 SLC4A1 ACSL1 FGD6 ZFP36 VIT NLRP3 CLDN7 CDS1 NELL2 AKR7A3 TF ANKRD22 SPICE1 DEPDC1B CD99L2 ITIH2 GLDN WNK2 TACSTD2 PRKG2 NUF2 CST5 BTD GRK3 CBLC LTBP4 SACK1B IGLL5 FCRL5 DMRT2 SLC25A29 ABCC11 GREB1 MUC1 TMED3 TRPM4 SAA2 UPK3A HCAR2 EZH2 NEURL1 PRXL2A TK1 RAB11FIP4 PGGHG MEGF10 FOXM1 CILP PTGER3 PBK UCHL1 ZNF219 ZNF750 RAB26 HMGN1 KIF2C TENM1 SLC4A4 HPX NBPF4 AKR1C3 CACNA2D2 DMTN ABCC6 TNNT1 CAMK1 OBP2B UGT2B11 LGALS12 EFHD1 TTC9 KLF2 MARK2 MCAM PGM1 PATJ F10 ALAD ABCA12 LMNB1 CDCA2 RORC PTK7 PCDH10 TOX3 CLEC3A POTEJ MKX CKAP2L ARHGEF40 TLN2 KIFC2 GALNT5 AFF2 ANXA1 CST1 SYT9 TUBB1 LARGE2 BAMBI PRKCZ ABCA9 CCDC40 EPB42 ALAS2 ZNF675 CREB3L4 HSPB2 MAGED2 KIF4A MMP1 FADS3 SAA1 FAM3B TK2 DYNC2I2 KIAA0408 HEPACAM RNASE4 CDC25C ALDH1L1 MUC16 PDZK1 ESPN USP43 SIDT1 NOVA1 AKR1C2 S100B FAM227A SYT12 KIAA1549 ZNF222 CYP4F11 CDH20 TMPRSS13 PIP4K2C ANO1 RHOBTB3 ANKRD30A DOC2A ASPNAT ZNF703 IGF1 CDC7 GRIA2 LMX1B PLEKHA6 NEK2 ZYG11A DRC11 KRT23 TBX5 VAV2 LYPD6 CA3 OLFML1 DLGAP5 LPL C19orf12 CDH2 RASAL1 CP CELSR2 ACADS RRM2 POTEE MARCKSL1 TTC39A PPP1R37 THBS4 PLAC9 NEK10 AK8 SLC2A10 ADCY2 ARMC9 TMC5 SCN4B SCGB3A1 SOX6 PCSK6 ALDH1A2 EZR CXCL10 PI16 GIPR LYVE1 JPT2 ZNF107 ATP13A4 LMO7 SYCP1 EXO1 CHMP4C MYB F2RL2 INPP4B PDZD2 H1-0 PGLYRP2 GRP ACAA2 PRKAR2B C5orf46 PPP1R14A CHDH CELSR3 HOXC10 SULF1 FCAR MT1A TMEM45B NUP210 WNT4 MYO6 PARD6B LARP6 MICALL2 BRSK1 SKAP1 KIF22 KDF1 SLC29A4 S100A12 ATP1B1 SLC22A5 ACOT2 CELF2 SACK1E SYTL5 S100A8 CABYR XG PLXNA3 ALCAM MME RHPN1 BHLHE40 PNMT NEBL AMBP GFRA1 H2AX B4GALNT4 TFAP2B HACD3 MAPK15 SLC12A8 PPM1J H3C12 CLCN4 CYB561 S100A14 ZNF165 ME1 ITGB1BP1 ATG16L1 RTKN MAMDC2 LIG1 ABCC12 PDE3A SLC37A1
Column: Table_1.XLSX-Sheet1-Unnamed_7
Caption: and ≤ 0.05 FDR p-value cut off, 1108 upregulated and 518-downregulated transcripts were identified (**Supplementary File 1**)  Click here for additional data file

Paper: PMC6759650
